Source: Rummagene, which extracts columns of genes from supplementary tables. Genes are given as human symbols even where the study used another organism, and not in the table's order.

Genes (17): CCL1 CCL19 CCL2 CCL20 CCL25 CCL27 CCL3 CCL5 CX3CL1 CXCL1 CXCL11 CXCL12 CXCL13 CXCL14 CXCL6 CXCL9 TBXT
Column: ijms-20-00096.nxml--Ligand_s

Paper: PMC6337330
